Source: Rummagene, which extracts columns of genes from supplementary tables. Genes are given as human symbols even where the study used another organism, and not in the table's order.

Genes (6): MAPK3 GAPDH PCNA VEGFA MAP2K1 CKS1B
Column: ijmm-44-01-0103.nxml--Targeted_gene
Caption: One Step qRT-PCR Probe kit (cat. no. Q223-01; Vazyme Biotech Co., Ltd.). RT-qPCR primers (**Table II**)  Primer sequence for reverse transcription quantitative polymerase chain reactionCKS1BMEK1ERK1Bcl2VEGFPCNACyclin D1bFGFGAPDH

Paper: PMC6559318
